Source: Rummagene, which extracts columns of genes from supplementary tables. Genes are given as human symbols even where the study used another organism, and not in the table's order.

Genes (5): C2, C3, C4A, C5, C6
Column: 11547_2025_Article_1985.nxml-Table_3-C_Roles_of_multiple_specialists

Paper: PMC12185580
